Paper: PMC11321283
Gene lists read by software from the paper's tables and supplementary files (Rummagene). Names were converted to human gene symbols, whatever the organism studied; row order is not kept.

Column: BLOODA_ADV-2023-012470-mmc1.pdf-0-Antibody_recombiant
Genes (5): CD8A B3GAT1 CD5 CD2 CD7
